Gene lists read by software from the paper's tables and supplementary files (Rummagene). Names were converted to human gene symbols, whatever the organism studied; row order is not kept.

Genes (32): ABL1 AKT1 ALK ATM BRAF CDH1 CTNNB1 EGFR ERBB2 ERBB4 FBXW7 FGFR1 FGFR2 FGFR3 FLT3 HRAS IDH1 JAK3 KDR KRAS MET MLH1 NRAS PDGFRA PIK3CA PTEN RB1 RET SMO STK11 TP53 VHL
Column: 41598_2017_13650_MOESM2_ESM.xlsx-Table_3-gene1
Caption: the median age was 62. Detailed information of sample statistics is provided in Table **S1**  supplementary tables

Genes (29): AKT1 ALK APC ATM BRAF CDH1 CDKN2A CTNNB1 ERBB2 ERBB4 FBXW7 FGFR3 FLT3 GNAS JAK3 KDR KIT KRAS MET MPL NOTCH1 NRAS PIK3CA PTEN PTPN11 RB1 SMO SRC TP53
Column: 41598_2017_13650_MOESM2_ESM.xlsx-Table_3-gene2
Caption: the median age was 62. Detailed information of sample statistics is provided in Table **S1**  supplementary tables

Genes (12): AKT1 APC EGFR FGFR2 FGFR3 GNAS IDH1 NRAS PIK3CA PTEN PTPN11 TP53
Column: 41598_2017_13650_MOESM2_ESM.xlsx-Table_4-diff_site
Caption: the median age was 62. Detailed information of sample statistics is provided in Table **S1**  supplementary tables

Genes (46): ABL1 AKT1 ALK APC ATM BRAF CDH1 CTNNB1 EGFR ERBB2 ERBB4 FBXW7 FGFR1 FGFR2 FGFR3 FLT3 GNA11 GNAQ GNAS HNF1A HRAS IDH1 JAK2 JAK3 KDR KIT KRAS MET MLH1 MPL NOTCH1 NPM1 NRAS PDGFRA PIK3CA PTEN PTPN11 RB1 RET SMAD4 SMARCB1 SMO SRC STK11 TP53 VHL
Column: 41598_2017_13650_MOESM2_ESM.xlsx-Table_5-Gene
Caption: the median age was 62. Detailed information of sample statistics is provided in Table **S1**  supplementary tables

Genes (273): ABCA8 ACBD6 ACER1 ACP3 ADCY9 AGK AKAP8 AKT2 ALK AP1M2 APC APPBP2 AR ARF4 ARHGAP39 ARHGEF18 ARID1A ARID1B ARID2 ASXL1 ASXL2 ATM ATP8A2 ATR ATRX AXL BCAS3 BCL2 BCL2L14 BCOR BET1 BRAF BRCA1 BRCA2 BRD4 BRIP1 C1orf87 CAMK2D CAPZA3 CARD11 CBARP CBX4 CCDC6 CD74 CDC73 CDH1 CDH26 CDK12 CDK8 CDKN1B CDKN2A CDKN2B CDKN2C CERT1 CHD3 CHN1 CIC CLHC1 CLVS1 CREBBP CREG1 CSMD1 CTCF CTNNB1 CUL1 CYP4Z1 DCTN5 DNMT3A DNMT3B DOT1L DPP6 DYSF E2F3 E4F1 EGFR EIF4A2 EML4 EP300 EPB41 EPHA3 EPHA5 EPHX3 ERBB2 ERBB3 ERBB4 ERG ESR1 ESYT1 ETV1 ETV4 ETV6 EZH2 EZR FANCA FAT1 FBXW7 FEZ1 FGFR1 FGFR2 FGFR3 FGFR4 FH FLT1 FLT3 FLT4 FOXA1 FSTL1 FUBP1 FZD10 GADL1 GCC2 GCDH GNA11 GRB7 GRM4 H2BC5 H3C2 ICE1 IDH1 IGF1R ILRUN INCENP INSC IRS1 IRS2 JAK1 JAK3 JAKMIP1 KDM5A KDM5C KDM6A KDR KMT2A KMT2B KMT2C LATS1 LATS2 LDLR LRP8 LRRC20 LRRC24 LRRC4C MAP2K1 MAP2K2 MAP3K1 MAP3K13 MCL1 MDC1 MED12 MEI1 MIDN MOS MTOR MUC1 MYD88 NBN NBPF4 NCOA4 NCOR1 NF1 NFE2L2 NLGN1 NOTCH1 NOTCH2 NOTCH3 NOTCH4 NPM1 NPTX1 NR3C2 NTRK1 NTRK2 OPHN1 OR13H1 OXSR1 PAFAH1B3 PAK1 PAPSS1 PAX5 PAXIP1 PBRM1 PCMT1 PDCD10 PDE4D PHF7 PIBF1 PIK3CA PITPNC1 PJA2 POLD1 POLE PPM1D PRKN PSG5 PTEN PTPRN2 RAD51 RAD51C RAD52 RAF1 RARA RASSF4 RB1 RECQL4 REEP6 RET RGL1 RIPK4 RIT1 RNF43 ROS1 RPTOR RUNX1 SAMD9 SDHC SEC24B SEMA4B SEMA6B SIK1 SLC13A3 SLC34A2 SLC5A2 SLFN12 SLITRK5 SMAD2 SMAD3 SMAD4 SMARCA4 SMARCD1 SOCS1 SOX9 SP2 SPDYE4 SPEN SPOCK1 SRP19 SRSF6 STAT5B STK11 SYF2 TERT TET1 TET2 TFG TGFBR1 TMPRSS2 TNFAIP3 TNIP2 TOP1 TOP2A TP53 TP63 TPM3 TRAF2 TRIM8 TSC2 UNC5D USP2 USP48 VANGL2 VIPR2 VTCN1 WDR89 WDTC1 WFDC3 WFIKKN2 XKR4 XPO1 ZBTB21 ZBTB40 ZNF157 ZNF525 ZNF595 ZNF599
Column: 41598_2017_13650_MOESM2_ESM.xlsx-Table_8-Fusion1
Caption: the median age was 62. Detailed information of sample statistics is provided in Table **S1**  supplementary tables

Genes (196): ACAA1 ACAP1 AKAP11 ALK APC AR ARID1A ARMH3 ASAP2 ASXL1 ATAD1 AXL BAP1 BBC3 BCAS3 BCOR BMPR1B BRAF BRCA1 BRCA2 BRIP1 BRMS1L BTC C19orf12 CASC3 CCDC170 CDK12 CDK5RAP2 CDK6 CEP112 CIC CLIP4 COL1A2 COX7C CUBN CUL1 CUL5 DAZAP2 DDX4 DHX35 DIP2B DIS3 DLG4 DNAAF5 DNAH1 DNMT1 DNMT3A DOCK7 DOT1L DSCAM DYRK1A EML4 EP300 ERBB2 ERBB3 ERG ERMP1 ETV6 EWSR1 EYA2 FAM135B FCER1G FGFR1 FGFR2 FGFR3 FLG2 FLT1 GALNT11 GDPD4 GLRA2 GNA11 GPS2 GSK3B H1-4 H4C2 IDH2 IGF1R IGSF8 INSR JAK1 JAK2 JAK3 KANSL1 KCND2 KDR KEAP1 KIF5B KMT2A KMT2C LATS1 LATS2 LEMD3 LEUTX LMNA LRCH1 LUC7L2 MAP3K1 MAPK4 MARVELD3 MCF2L2 MDC1 MIPOL1 MKRN1 MRE11 MSL3 MTAP MTOR MX1 MYD88 MYOD1 MYOF MYT1 NCOR1 NF1 NF2 NHERF2 NOTCH1 NOTCH3 NSD1 NTRK1 NTRK3 NUB1 P2RY8 PALB2 PARD3B PBDC1 PIK3C2G PIK3CD PIK3R1 PLEKHO2 PLK2 PODNL1 POU2F2 PROCA1 PTCH1 PTPRS PTRH2 RAB11FIP1 RAB11FIP4 RAD51C RARA RBM10 RBM24 RECQL4 RET RNF43 ROS1 RPS29 SBNO2 SCRIB SDC4 SETD4 SHBG SLC16A10 SLC16A7 SLC1A6 SLC41A3 SLIT3 SMARCA4 SND1 SORBS2 SOX17 SOX9 SPEN SPPL2B SRC ST6GALNAC5 STAG2 STK11 SUFU SUPT4H1 TACC3 TACR3 TAOK1 TERT TET2 TGFBR2 TIGD7 TMPRSS2 TNRC6B TNS3 TOP1 TOP1MT TP53 TRAF7 TRAP1 TSC2 TSHZ3 TTC28 TUSC1 TUT7 USP34 VCL WT1 ZFP64 ZMAT4
Column: 41598_2017_13650_MOESM2_ESM.xlsx-Table_8-Fusion2
Caption: the median age was 62. Detailed information of sample statistics is provided in Table **S1**  supplementary tables

Genes (13): ABL1 AKT1 CDH1 CDKN2A ERBB2 FGFR1 FGFR3 GNAS MLH1 NOTCH1 PIK3CA PTEN TP53
Column: 41598_2017_Article_13650.nxml--Gene
Caption: We first analyzed the genomic mutations of hotspot regions at the gene level across **1**  Genes mutation rate in pirmary and metastatic tissues across cancersTP53PTENNOTCH1CDKN2AMLH1PIK3CACDH1FGFR1GNASFGFR3ERBB2ABL1AKT1

Paper: PMC5643378
